Paper: PMC6769618
Gene lists read by software from the paper's tables and supplementary files (Rummagene). Names were converted to human gene symbols, whatever the organism studied; row order is not kept.

Column: cancers-11-01343.nxml--Writers
Caption: have been shown to be crucial for p53-dependent and independent activation of p21cip1/waf1 [79,80] (**Table 1**)  Overview of p21cip1/waf1 regulation by epigenetic writersDNMTsTIP60PCAFG9a-GLPCTIP2EZH2DOT1LPRMT6Suv4-20h1
Genes (6): BCL11B KAT5 EZH2 KAT2B PRMT6 DOT1L
